Paper: PMC5985566
Source: Rummagene, which extracts columns of genes from supplementary tables. Genes are given as human symbols even where the study used another organism, and not in the table's order.

Column: 12610_2018_Article_71.nxml--Gene_name
Caption: A full complete list of suggested biomarkers for semen alterations are present in Table **1**  Suggested biomarkers for different infertility factors. Tissue expression data was collected from the Human Protein Atlas [30] and Genecards [31] databasesExpressed in testes/epididymis but not in other male reproductive tissuesALBCRISP1EDDM3AFTMTGAPDHSHIST1H2BALDHCPGK2TEX101TKTL1Expressed in different male reproductive tissuesANXA7CEP135CYCSCLUCOL6A2DJ1ERP44FN1GGT7GSTM3LCN1LGALS3BPM2BPMIFNPC2PLTPPSMB5RASGRF1RNASE4SORDNot expressed in the testes but expressed in the epididymis or other male reproductive tissuesAZGP1CST4KLK3LTFMUC5BPIPSTAB2
Genes (36): ALB, ANXA7, AZGP1, CEP135, CLU, COL6A2, CRISP1, CST4, CYCS, EDDM3A, ERP44, FN1, FTMT, GAPDHS, GGT7, GSTM3, H2BC1, KLK3, LCN1, LDHC, LGALS3BP, LTF, MIF, MUC5B, NPC2, PARK7, PGK2, PIP, PLTP, PSMB5, RASGRF1, RNASE4, SORD, STAB2, TEX101, TKTL1
